Paper: PMC5884817
Source: Rummagene, which extracts columns of genes from supplementary tables. Genes are given as human symbols even where the study used another organism, and not in the table's order.

Column: 41598_2018_Article_23848.nxml--Unnamed_0
Caption: Of the eight proteins associated with survival, five (CCL19, CCL20, sTNFRI, sVEGFR**3**)  Spearman correlation coefficients among selected inflammatory proteins in ShanghaiaCCL19CCL20CRPIL-6sTNFRIsTNFRIIsVEGFR3TRAIL
Genes (5): CRP, CCL19, CCL20, TNFSF10, IL6
